Gene lists read by software from the paper's tables and supplementary files (Rummagene). Names were converted to human gene symbols, whatever the organism studied; row order is not kept.

Genes (15): ACTB, ATP5F1E, CAT, CPT1A, CPT1B, CPT2, GPX1, H2AZ1, H6PD, LIPE, SDHB, SLC2A1, SOD2, UCP1, UCP2
Column: CPR-57-e13687.nxml-TABLE_1-Gene

Paper: PMC11533046
